Paper: PMC12027664
Gene lists read by software from the paper's tables and supplementary files (Rummagene). Names were converted to human gene symbols, whatever the organism studied; row order is not kept.

Column: ijms-26-03704.nxml-Table_1-Genes
Genes (5): GAPDH, ATG5, LAMP2, LIPA, RAB7A
